Paper: PMC8885398
Gene lists read by software from the paper's tables and supplementary files (Rummagene). Names were converted to human gene symbols, whatever the organism studied; row order is not kept.

Column: main.nxml--Involved_gene
Caption: patient with manifestations of the juvenile form and severe iron overload.11, 12, 13, 14 **Table 1**  Data on hemochromatosis types and some genetic diseases that present abnormal values of iron parameters, suggesting hemochromatosisHFEHJV (also known as HFE2)HAMPTFR2SLC40A1 (also known as FPN1)BMP6CPTFFTL
Genes (7): TF FTL CP BMP6 HAMP HFE TFR2
